Paper: PMC6745489 (part 2 of 2)
Source: Rummagene, which extracts columns of genes from supplementary tables. Genes are given as human symbols even where the study used another organism, and not in the table's order.

Column: mmc2.xlsx-sheet1-originalGene
Caption: number data from SNP arrays to profile the sub-clonality of each tumor (Figure 1, **Supplemental Table 2**)  Supplemental Table 2Complete list of all mutations in sub-clones across all tumors
Genes (1891): DCLK1, NAV3, RAPH1, NPAS4, KMT2C, PTPN14, ZNF233, TGFBR1, SCAP, CTDSPL2, ZFP2, PDE4C, YWHAB, MTUS2, GRAMD1B, COL11A1, BICD2, PDILT, MUC17, PGAP6, ADAMTS10, LAMB4, GDF5, HMGXB4, ZBTB17, TECPR1, PTCHD1, SFMBT2, UROC1, HOXA13, DPYSL5, IL10, DUSP2, XKR4, GLRA3, ONECUT2, DGKI, RPS19, NRAS, TAOK3, KRTAP5-5, SPRR3, H3C2, KLC2, NLRP2, HIPK2, PNLIPRP3, KCNMA1, SCN9A, TGFB3, RGS6, RXRG, LRCH2, ZBTB46, EID2B, PLAA, SLC9A2, WASHC4, CDH12, KLHL32, SMYD3, PDIK1L, ATXN2, YME1L1, SHOC1, COPS4, KCNH7, IDO2, ARID2, PSAP, TEX55, GALNT2, ZNF583, ZPLD1, FBXO42, CDK9, MARCHF1, KIF20B, SLC24A4, PARPBP, XDH, ERVH48-1, FAT3, ARL5B, TINAGL1, ASB15, CDK13, B4GALNT1, FREM3, SNX32, INF2, ACOT8, LIAT1, OLIG2, COPS7A, CLEC16A, ZNF521, GIPC3, IGFBP7, EFEMP1, CFH, GALNT14, THAP4, BIN1, FLT4, SYDE1, PPP1R9A, IKZF3, CLSTN2, PEX2, CCND1, ZNF577, INTS5, NCKAP5, KRT1, NPAT, HUWE1, MS4A8, NAV1, ARHGAP10, KRTAP4-3, PWWP3B, ABCA5, PKN1, SDCBP, WWC2, PRR5L, MAGEB4, RTBDN, NAV2, POU4F3, CDH2, RBL1, HECTD4, FOXJ2, ABTB2, SLC7A4, NEK8, HNRNPD, OR52H1, MMP14, CEP72, TRPC6, RASA3, RAF1, JAK3, TMEM9, LRRC4B, ZFP42, ZBTB48, ZHX2, PEG10, SARS2, SMG7, TNC, ZNF844, SLC25A4, MYT1L, DNAH2, MYH15, PKP4, STEAP3, PRKG1, ZNF525, DNAH7, PPP1R12A, NRN1L, SH3RF2, TMEM221, SMPD3, MBOAT7, CDIN1, ZNF865, CIRBP, ZNF629, WWP1, MMGT1, KCNH2, TAOK2, RAB18, CREB3, LYRM4, SLC44A3, SDK1, COX7C, THADA, RPS6KA3, CSF3R, GSG1L2, DEFB116, NWD1, TMEM207, ATP8B1, SDCCAG8, LCP2, GTF2IRD1, PCDH17, DUSP12, ZNF528, HERC3, AQR, SYT16, GIGYF2, HSF2BP, OR2T6, FOXP2, AIPL1, KRT75, CLIC6, LIG3, SLC25A12, RBFOX1, SARDH, PTPRF, CACUL1, TPR, SLCO2A1, WDR20, SLC9A9, AMN1, NUP85, SCN1A, TNFRSF8, PELI2, ANKRD62, PABPC5, KIAA1549L, EHMT1, TRPA1, NUP88, SYNE3, ZNF708, DMRT1, ZNF85, MYO7A, CCDC124, NRG1, LMCD1, HS3ST3A1, ADAMTS2, HORMAD1, KDM4B, ACTN2, PRSS50, MIA2, C3, OR2M2, IRAK2, TGM5, CALB2, ZNF878, RAPGEF5, DCHS2, SPANXN4, EZH2, NEB, ANKS1B, LTBP4, CUX1, SERPINF1, SYCP3, CD55, AK5, PPP6C, ZNF618, RASGRP2, TRIM33, EPHA3, CIT, REPS2, ATPAF1, RMDN1, PRMT9, IFT74, ADAM10, ZNF423, COL4A1, GRIA4, SACS, CDCA2, ASH1L, TMEM52B, CDS2, ATP10D, NELL2, DENND2B, CYP2C9, SLC7A3, ACTN4, GLO1, KRAS, ZNF473, HEATR6, PLD4, AHDC1, MDGA2, FAT2, VWA3B, SYT15, TOGARAM1, SPO11, PDXP, LAMA1, DDX60, ZNF92, DYNC1LI1, DVL2, SLC45A3, POLQ, DPEP2, SORT1, GDF7, PLCB3, UNCX, TAAR5, MEX3B, ATP11C, CMKLR1, SAG, STARD10, TTC16, CACNA1H, IRS4, PPP1R21, SV2A, XXYLT1, RFC1, SACK1A, LILRA4, ROR1, MYBPC2, ZBED8, PAPPA2, GSE1, REP15, HINT1, LCE3C, POU6F2, CACNA2D3, KRT74, NPHS1, PCBP1, ZNF28, USP34, ADRA2A, P3H4, RXFP3, HAAO, PTGS2, PDPN, LCOR, MUC5B, LRRIQ1, DYNC1H1, RREB1, FAT1, RTL9, ENPEP, CCNC, GRIK1, SCGB2B2, GABRG2, SPTB, STAP2, SOAT2, DNAH3, PASD1, ESRRB, SERTM1, SLC1A4, PAX1, GTPBP4, SLCO1B3, KRT25, MYPN, ALDH1L2, ADCYAP1, SBNO1, DBT, TNS1, SLFN14, ZNF626, STEAP4, SCN3A, MAP2, ZNF362, TLL1, WSCD2, TRIML2, NFASC, ATP1A2, HARS1, ST18, MYL11, LRTM3, SLC4A5, DGKG, PCDHA1, GGA1, CBX4, PCDH1, MMP8, KHDC1, BLTP1, CORO2A, MAG, HDGFL2, HECW2, H1-7, GRM1, KDM4D, OR5T2, OR52R1, SCN4A, NCK2, E2F1, ZNF682, TRMT44, PHKA1, ACTA1, MCTP1, CSNK1A1L, ZNF70, CDK5RAP1, SRRM1, KIF6, MEIS1, TTC28, TBC1D10A, NBAS, EPN3, TFAP4, CLASRP, KLHL3, CDA, DBR1, KPTN, EIF2B3, ADCY4, CNTNAP5, ERICH6B, ACOX2, EPHB3, DNHD1, SP8, HOXC13, CRACDL, SPACA7, PPFIA2, VPS51, HHLA2, SLCO6A1, RBM47, CEP104, CASR, USP13, PRAME, TNRC6C, FANCB, GRM3, LACC1, ZFP3, KCNK2, AGBL4, HEATR1, ARHGEF17, KANK3, GATA3, SNED1, CHD8, DOCK4, MYO1G, PTP4A3, ADCY1, ZDHHC15, RASGRP4, ELOVL1, MYH4, KRIT1, KCNE1, CAPNS1, COL6A5, RNF111, ARHGAP21, NHERF2, IGFBP5, TBKBP1, SETD1A, VTN, KLHL22, BECN1, RDH13, CDH9, CTCFL, FKBP15, PZP, SLC35F3, EEF2K, SEMA3D, SENP2, MICAL2, CLN5, ATP2A3, WRAP53, GULP1, PLXNA4, PAXIP1, TBC1D8B, TMEM216, SCN4B, CSRNP1, MED17, ADGRB3, USP5, KEAP1, WHRN, CFAP70, TLE2, LAGE3, PIK3CG, ZNF888, OR8I2, PDE4D, ERICH1, GEN1, PSTPIP2, TMEM237, TLE4, CA9, GDPD5, CR2, ZNF845, CYP2C18, GAA, TEKT5, ZNF529, FGD5, ARMC5, SLC12A1, IL21, LIMCH1, KRT15, CASZ1, PHF20L1, JPH2, BIN2, TBC1D22B, ITGA2B, MICAL3, SLC8B1, HOXD9, BCAS3, SNTG2, FAM120C, FAM124A, MYPOP, SLC9C2, CDC27, ABTB3, LAYN, SBSN, KRTAP22-2, MEGF8, TMPRSS15, MYH11, PRDM15, DCAF7, TMC8, SYNE1, TNMD, GNAS, REV3L, C8B, DZANK1, F13A1, TRAM1L1, SLAIN2, SHC4, SMARCA4, DNM2, FBXO6, COA7, DEF6, IGFBP1, HAUS6, GPM6A, ADGRL3, CLVS2, TMEM131, OSBPL8, ANK3, CALM3, ACTN1, TCP11L1, NALCN, C1QTNF4, SYNE4, ZNF493, KIF7, PHF3, CDHR2, GEMIN5, ADARB1, IRAG1, AKAP6, PEX5L, PLEKHG2, FCRL4, USP2, PRR14, MMP25, TMEM244, CNTD1, GANC, NIPBL, ATP6V1B1, REN, RPH3A, CFAP44, TOP2A, INTU, LYST, JAG2, SH3PXD2A, PGK2, DYNC1I1, OR1I1, FLAD1, HOXA10, AKAP9, FAN1, MUC16, DOP1A, ZNF254, L3MBTL1, MUC2, CEP164, ZNF549, COX7A1, ZNF497, RECQL4, OR10H3, BEND3, SCUBE3, RP1L1, ATM, CPAMD8, TSC22D2, SPINK5, DDX60L, SHROOM2, VSTM4, A2M, ZNF732, MAGEC1, DUSP9, MPDZ, ARHGAP31, OTOG, HGSNAT, FOXB1, SNAI1, ITPRIPL1, RRH, AKR1C4, KRT33B, NUDCD3, TOP1MT, ZNF415, TEP1, ALDH1L1, MIS18A, NCBP3, OPA1, PLEC, IRX1, MRPL10, ARAP2, ELMOD1, TAB3, STEAP2, FGA, LCE1E, SMG1, NKX6-1, KLK8, CNIH3, ZFP64, HPX, SLC35G2, TP53RK, LYPLAL1, ZNF573, TEKTL1, HMGCS2, BCL9L, MTMR4, FRK, FAM131B, ZC3H12D, HSPG2, EPHA7, GPC1, P3H2, SEC14L6, KCNG4, LMX1A, MGAT5B, ZNF875, RGS22, RUNX1, ZNRF3, KIF1B, PLCG1, OR5L2, AXL, TUT4, HELQ, SLC6A17, HTR4, AURKC, TATDN1, CCNA1, SIN3B, RBM27, NSMAF, ALDH1A3, IDO1, POMT2, PODXL, PSMB11, GRB10, ABCA12, CEP290, ENO4, UPP1, KNDC1, MS4A1, SNRPD2, CRTAM, ULK2, RGS12, TRIO, COBL, TAOK1, SLC4A7, TNFRSF11B, CST8, COL4A4, OVOL1, TTN, CKAP2, TENM3, SLC37A1, SUPT3H, HIF1A, SLC16A8, PRRC2C, TYMS, TLN2, MLLT3, CDK7, UPF3B, FKBP5, ITPR3, EPHA6, CUL5, A2ML1, ABCA13, KRT72, PARP8, COL5A1, SERPINA12, AMY2B, NUMB, REDIC1, PTPN23, ALG14, ZNF681, SLFN5, CDKN2A, ABCC10, CDH23, FRY, IVL, CLRN2, VAV1, ELL, DGCR2, POU3F2, DHX57, USP27X, CBLN4, TCF20, DMRTA2, CNNM1, DHX30, PCARE, RTN4, ACTC1, TMEM132C, LILRB4, BCR, BPI, ZNF804B, WDR36, EIF2S3, EPPK1, ADAMTS9, UBE2A, FAM81B, TBC1D15, GRIA1, MCC, BMPR1B, ZNF580, TMC2, FBXW7, CELF4, OSMR, B4GALT1, PTCH1, PIBF1, UQCRHL, SPTAN1, MARK1, HACD3, DCPH1, RBM38, PABPC1, USP20, FREM2, PRPF39, ABCA1, FRAS1, SLC12A5, TMPRSS11A, NLRP13, IFNA6, ABI3BP, DLG1, SCARB2, ECM1, MAD1L1, PRMT5, PKHD1L1, EPHA1, UBE3A, PCOLCE, TRPS1, GLT1D1, TSPEAR, POU4F2, SEMA6A, VLDLR, ZNF45, PDIA4, AUTS2, SLC1A2, KIRREL1, REM1, PGR, MYOF, IGDCC4, PRKAG3, KRTAP1-4, APOBR, PRRC2B, CREB5, GPRC5B, AXDND1, BCL11B, AP3B2, HHLA1, POLM, ZNF518B, MAK, HELZ2, ADGRE2, POLA1, DDX39A, ACOXL, ADGRD1, RPS9, CREB1, AUP1, COL7A1, LGR5, NRK, ZMAT4, HSP90AB1, CACNA1I, GPC4, GALNT10, PIGG, FAM53B, LRRC28, CATSPERD, HCN1, DNAH17, SQSTM1, PRX, SLCO5A1, ZFPM1, ZNF630, TRPC7, CPT1C, KCNH8, PTPRO, PTPRU, CDKN1B, ZNF180, RASGRF1, KNOP1, MRPL12, PREX1, PSAT1, TJP1, ZIC4, DUS3L, DAGLB, GBX1, RNF182, CLEC12A, SBF1, NPY4R, ABCA9, TRIM7, CEP131, EIF2AK4, CACNA1E, STIM1, GPR37, C20orf141, FNIP1, PCGF3, SOX11, CCDC185, RALYL, PRKAG2, HOXC4, ORC1, DOCK2, UNC80, CAST, THBD, PGLYRP2, ZNF780A, RNF207, GALNT15, CNTN4, BANK1, NOG, PDLIM3, HEATR9, ZNF350, EEFSEC, FBXW11, USP35, EFR3A, NKAPL, ACAN, DNM1, ACAP2, MTTP, MTOR, FAM193B, TM9SF2, FDPS, EYS, COL8A1, CLCN5, PER1, STX1B, DMD, C22orf42, FGF23, ELOVL4, TARS1, CHERP, XPNPEP1, GUCY2D, RBP3, SLC22A16, NACA2, RPS6KA2, WIPF3, ZNF835, ARHGAP28, NLRC5, MLX, NEXMIF, RYR2, C1QB, ZNF275, KIAA2012, NUMBL, USH2A, LRRC7, IQCB1, PHLDA3, ANXA9, FAM171A1, MAST4, RELN, PLEKHG4B, DBN1, MIOX, CEBPE, ZNF468, PYGB, SOX21, OR7D4, SIGLEC1, C1QTNF6, MSN, INSIG1, PIEZO2, GMNC, ZNF107, C6orf118, ANKS6, IL17RC, ZEB1, ETV1, AOAH, ELP6, ADAMTS18, TELO2, MMP2, TTC8, CXCR4, DPY19L4, SYT17, EDRF1, CD80, CSMD1, DMRTC2, PTGDR2, PCDH10, CFAP210, JPH3, SLC24A3, PBX3, POTEA, KCNE4, RTEL1, ZNF649, SYNE2, NOVA1, ARSH, RAB23, WDR62, TEX2, HTT, TEKTIP1, AP3M2, NR2F1, IRAG2, RGR, MED13L, ZFP36L2, PPP1R16B, NLGN1, NTNG2, LRBA, MAP4K5, THRB, ZNF71, PTPRH, PYCARD, XPO4, IL11, YOD1, EP300, GREB1, SLC1A7, TGFB2, NUP58, FYB1, KDSR, ROBO2, UNC119B, DGKZ, PTN, MCF2L, DENND5B, ATRX, AGBL3, PCDH15, MEN1, TDRD10, PLCG2, MBD5, PACRGL, NDC80, SETDB1, AP1G1, H3C3, ICOSLG, GML, RSAD1, PHKA2, GRIK5, CDH11, ATP5PF, HCLS1, FREM1, NRXN3, SCCPDH, MUC19, SIM1, VOPP1, MAPKAP1, GOLPH3, TNS2, CSMD2, LCE1C, MYH6, OR52J3, MRPS34, TMEM266, MYO18A, ZNF821, KRT8, COL14A1, GPR141, TBC1D31, MOV10L1, ZNF827, KCNK16, ZNF83, HID1, VSIG1, SLC39A6, CCDC92, GPR162, NFIB, SHANK2, TMEM132D, OBSCN, BLNK, CD37, YIPF7, CAMSAP2, PRR23E, TENM2, ANO1, CBX6, GLG1, ZNF776, ASB7, MBLAC2, MCM7, KCNMB3, GLI3, POLR1B, FGF14, ZNF431, VSTM2L, GPR137C, SETD1B, ABCD2, COPA, PPP3CA, F10, GCA, BLM, ISL1, RAD51C, KSR1, COCH, SALL4, CHAT, DSPP, ZNF558, FAM76A, TFAP2D, IRF2BP1, FBLN2, CYTIP, CEP128, IRS2, ZNF567, ADAMTS13, SPEM2, ITIH5, TMTC1, RHBDL3, ZNF256, PLCL2, FAM50B, COPG1, ZFHX4, LILRB5, ESR1, MGAT2, SENP7, TRPM4, FBXO47, TLE1, RNF144B, LNX2, SMTNL2, SPRR1A, EIF4A1, LCP1, ZNF831, MYBPC3, SPOPL, ABCA8, CYLC2, AFF3, ARHGAP15, SLC4A2, PCDHB12, IGF2BP1, NUPR2, SRSF3, HYCC1, AGRN, NBN, PARP1, ABHD2, EGFR, KDM2A, ATG2A, IFT46, PSME4, ZNF790, INTS6, WNT7A, GK, FILIP1, HDAC8, POLE4, DUSP21, CYP7A1, NLRP12, DMRTB1, CFHR5, KHDC1L, ITGB1BP1, NEK1, STK40, ZC3H7B, EI24, DHCR7, SLC26A9, SPAG16, CDH18, ZXDB, TP53, OR7G1, UBR4, MED16, TCF24, MEGF6, TENT5A, RAB3GAP2, PAPPA, IKZF4, ARSF, LMX1B, SPTA1, ZSCAN30, ADAM12, SMIM43, C10orf120, BTBD1, NEGR1, ADIG, COL12A1, GABRB1, REV1, DNAJC5, FER1L5, CHIT1, HS3ST6, BCAM, ROM1, CAPRIN2, MDGA1, HDDC2, ADAM7, TUBGCP6, GARNL3, TENT5D, CILP2, CARM1, LCE2B, RALGPS1, SPEN, ADGRG3, GK5, THBS1, ROBO4, CAMK2B, SIGMAR1, HOXD1, TACC2, ITGAX, OR4K2, H2AZ1, PLCL1, AKR1D1, GTPBP2, BASP1, OR4D11, LCE4A, ASXL1, LMAN2L, TSSC4, PDS5B, ZNF17, IGBP1, CUX2, OR5B17, RUNX1T1, CDH7, H3C8, SLC9D1, AHCY, HMCN2, ABCG8, EHBP1, OSBPL3, MMP16, NBEAL2, ASTE1, PTEN, SLC6A5, ZNF157, SMAD4, CSMD3, YEATS2, RASAL2, FN1, CDC50A, ILDR1, F5, MAP2K4, GNAO1, CAND2, SMS, RABGAP1L, CBFB, MGA, ZNF79, TTC6, USP9X, ZNF730, IMPG1, PLPP3, SALL3, RAP1B, EMC8, TRIM24, MPPED1, MACF1, ATL2, IL7, SLC9A4, MTA1, SF3B3, ERP27, ASXL3, OVOL2, SEMA6D, TACR3, PLIN4, GALNT18, MYCBP2, HOXB13, PRSS55, COL4A5, SLC33A2, TULP1, LCORL, LMNTD1, CARS1, MRPS9, NID1, ATP10A, ZNF32, LRRIQ3, QRFPR, TMEM178A, DNAI3, SCN5A, FHOD3, ARHGAP45, SEPTIN5, DISC1, OCEL1, TFAP2C, H3C11, CEP68, CAMKK1, KLRG1, ZNF133, FAT4, DCDC1, ZNF236, KALRN, AOX1, TMEM202, SCOC, RPL7A, TRDN, HOXC8, MEPCE, CCER1, TNKS, KIAA1755, CCDC28A, CTNNA3, AP1M1, KRT83, EPN1, CCDC15, VPS72, TUT7, PRKCH, ACER3, MRC2, PCF11, MS4A15, LCE1F, SFRP1, KSR2, RHBDD2, SIN3A, IGFN1, NHLH2, KATNIP, DHRS9, ANKRD6, MFSD11, SLC12A7, NEIL3, RGS9, UBE4B, SARM1, RGL3, SPATA31E1, KIT, CDH4, NPBWR1, DNAH5, PCYOX1, KCNT1, ITGA5, LRP1B, ADCY9, H3C1, TRPM5, FBXO4, ABCC12, NEK10, H4C8, LILRB3, STAG1, TAFA5, C11orf68, SORCS1, MACROD2, ADH4, TFEC, GLT6D1, CEP112, ARHGEF12, ZSCAN18, HPS3, SOX13, NLGN4Y, SFMBT1, TOX, SLC8A1, DDX51, MARCO, TEAD2, STK32B, PROSER2, FAM76B, ZSCAN1, DMRT3, RGMA, COL18A1, THOC7, PNLIPRP1, KIAA0825, ASTN1, CC2D2A, ZNF709, UBFD1, SETBP1, INSL6, MAL, BHLHE41, OR10H1, TP73, PRP4K, RAB3D, OR2A25, KRTAP4-6, HDAC9, EDC3, RCOR1, ANKRD13A, ZNF333, TBC1D19, EARS2, SPAG1, ATP6V0A4, PTPRN2, ACTG2, SRMS, ALK, RFX6, MBNL2, XIRP2, KRT34, DEFA4, MACROH2A2, RTL1, COL6A3, GDAP1L1, HEPACAM, ACTR3, BEAN1, ESYT1, CYP2E1, MAGEB18, IFIH1, RAB7A, MIPOL1, SLC46A3, NCAN, MAGEC2, CTXN2, USP19, TTC7B, ZNF449, DNAJC2, AHNAK, ADAMTS20, BAHCC1, SESN3, GTF2A1, DAAM2, UTP20, SNX2, TOGARAM2, PTPRQ, CALCR, TRAPPC9, KCNH1, RYR1, KRT71, CHD5, DUSP22, ADAMTSL1, MDN1, OGFR, DPP10, AEN, STX11, PRKACG, PCLO, SOX8, PLD5, SORCS2, NEUROD4, CC2D1A, GSAP, WDR17, MAGEA11, ATP6V0A2, ARFRP1, SI, BPIFB4, KCNIP1, CARD11, SUGP2, ZNF280B, TRIOBP, BACH2, DNAJA4, SMAD3, FLRT2, SPACDR, ATAD3C, SIX3, PRR30, UNC13C, HKDC1, TMEM247, IL40, CATSPERQ, TAS2R16, PTPRT, MAPK9, MAGEB1, BEND2, ZNF737, SEMA3B, QTRT1, PDCD2L, HADHB, CPNE4, UGGT1, MUC6, OR4X1, CRAMP1, PTPN13, PCNX2, PKMYT1, CSK, ZNF536, HSPB8, PKD2, GPR83, ARID4B, CDH5, ACTBL2, GDF6, PXDN, INPP4A, SLITRK5, TRIM4, C20orf96, COL21A1, MYO1C, OLIG1, SPRR1B, FBLN5, EFNA3, RRP9, PDE6B, CDC25C, MAP3K4, OR2T11, TFEB, SBF2, PATJ, SRRM4, IGSF3, LRP2, RNF150, ARHGEF7, MTHFD1L, B4GALNT3, PLOD2, KRTAP9-1, MYBL2, BMP6, LMF1, PCDH19, TSKS, CACNA1B, ZC3H6, STARD9, CDK5R1, ADGRG5, AMPH, ALAS1, PPIG, ZDHHC24, ZNF596, CTNND1, RORB, LCE1A, CEP55, DIAPH3, TECTA, ATP2C2, GATA5, FGFR2, NMT2, CCDC102A, DISP2, CHD1L, HNF1A, CD248, ADD2, IRF2BPL, SETX, CRMP1, BCAS1, SLC38A1, LRRK2, DCDC2, ITIH1, CALU, ZNF607, MAP3K19, SELENOW, ADAMTS5, FAM133A, PRICKLE1, PRKN, NTRK3, DUOX1, TKTL1, MAP10, RNF144A, FEZF2, UBA2, FLYWCH1, CUL4A, KIZ, MC2R, TTK, FAM184A, MAGEB3, PPFIA4, CHD6, KIF21A, CILP, RIMS1, NCAM1, MYH7, CD163, SYT2, PLEKHG1, SYTL1, MFN1, CFAP54, MYO7B, ZNF141, SLCO1B1, PRSS35, SLC8A3, VGF, PADI4, MGLL, CACNA2D1, COL6A6, TFDP1, RNF43, GALNT9, CRYGB, CRKL, SPTBN5, AGBL5, USHBP1, MX1, KLHDC2, KLF5, FGF6, GAL3ST1, ERICH5, LAMA5, HR, UBAP2L, C2CD2, SLITRK6, SSH2, RAB17, KCNA3, GSTZ1, GFRA2, HOMER2, ROR2, VPS37A, CACNA1C, MARVELD2, KDM6B, AGPAT3, OR52N5, SLC17A6, MED1, SUDS3, DSCAML1, APC, GAPDH, HHIP, ARHGEF38, WDR70, SBNO2, SYNCRIP, HEXA, AKNAD1, HRCT1, GRK7, PDE10A, BOC, GRIA3, DLGAP2, NIPSNAP2, MITF, EIF2AK1, TRPM2, ADAM22, PITX1, ZNF429, GRM7, CAPN14, IPO11, PKHD1, HMCN1, KIF1A, PID1, AAR2, LAMA4, PRKD1, KLHL42, ROBO1, AGAP1, FUT9, ASCC3, CHI3L2, DDX43, MDFIC, MOSPD2, GRIA2, ABCB6, BTBD7, DLEC1, SMAD2, SASH1, ZFC3H1, ZNF595, MPRIP, MMP9, ARID1B, NPR2, MAML3, ADAM23, SPATA31H1, NEK4, UBR5, PCDHB4, KCNK10, KDM6A, TENM4, CPLANE1, CNTNAP2, SLC5A11, VANGL2, POLR3B, TRANK1, ST6GAL2, TSNARE1, OR4X2, TUBGCP2, PROX1, SLC45A4, AP1S1, HECW1, ELAVL2, IGF2, KNSTRN, SCRN3, ATP11A, MSH6, TTC19, ZNF385B, NME9, MAGEC3, SRPRA, DRC4, RBFOX3, IGFBP3, EPB41L3, ADAMTS16, TBC1D21, NRXN1, ZNF320, KRTAP4-5, CLYBL, NTPCR, CCDC117, BAHD1, PRODH2, NLRP8, THSD4, PER2, PTPN4, STARD8, JAKMIP2, CIBAR2, PDE1A, LYAR, CRYBG3, SVEP1, BABAM2, SMAD9, NDST1, LYPLA2

Column: mmc4.xlsx-network3-annotationed-gene
Caption: the highest frequencies of resistant variants including alterations in APC and TP53 (Figure 5, **Supplemental Table 3**)  Supplemental Table 3Excel file A: Eleven sub-networks identified using Hotnet2 network analysis. Sub-network 3 is highlighted as excel file B annotates the complete list of sub-network genes in sub-network 3
Genes (64): PRRC2A, ADAM9, PIGT, CCL28, EIF3E, POLE4, ALYREF, TP53, MLX, TRPC5, NAV3, NEB, MYBPC3, PRPF38A, CABP1, MXD1, POLK, HIPK2, SRPK2, ANXA4, UBE3A, P4HA2, OBSCN, CPSF1, TTN, MAD2L2, PTEN, RNPS1, MAN2C1, MYPN, ITPR3, PRMT2, BCR, TRPC3, REV1, IFT88, PADI4, SRSF6, MBD5, TRPC4, NCKAP5, LAMA4, UPF3A, DDX39B, ANK1, APC, SNRNP27, TRPC1, SPTB, CCR10, DES, ZRSR2, MNT, GPAA1, HTR2B, SPTA1, RBM39, HTT, SYNE1, SETDB1, PTN, MLXIPL, GNA11, C1QBP
